Paper: PMC12504412 (part 1 of 3)
Source: Rummagene, which extracts columns of genes from supplementary tables. Genes are given as human symbols even where the study used another organism, and not in the table's order.

Column: 12015_2025_10972_MOESM5_ESM.xlsx-Sheet1-gene_id
Genes (654): ABLIM1 ABTB3 ACTC1 ACVR1 ADA ADAMTS10 ADAMTS16 ADAMTS19 ADAMTS9 ADCY5 ADRA2B AFAP1 AGPAT3 AGPAT4 AJAP1 AK4 AK5 ALCAM ALDH2 ALDOC ANK1 ANKRD18A ANKRD18B ANOS1 ANXA11 ANXA2 AP2A2 APLP1 APOBEC3C ARAP3 ARFGEF3 ARHGAP10 ARHGEF6 ARID5B ARRDC4 ARX ASAP3 ASCC3 ASIC1 ASXL3 ATP2B1 ATP2B4 ATP7A AXIN2 B3GALT1 B3GNT4 B4GALT1 BAIAP3 BAMBI BARHL1 BBS4 BBS7 BBS9 BCHE BCL2 BCL2L11 BCO1 BEGAIN BLACAT1 BLOC1S2 BMF BMP1 BMP2 BMP4 BNC2 BOC BOK BTG2 C1GALT1 C6orf141 CABLES1 CACHD1 CACNA1C CACNG4 CAMK2A CAPN5 CAPN6 CAVIN3 CBR4 CBX4 CBX8 CCDC184 CCDC80 CCDC88C CCN2 CCNG2 CD200 CD248 CD2AP CD83 CD99 CDC42BPG CDC42EP3 CDH10 CDH6 CDH7 CDHR1 CDKN1A CDON CDYL2 CELSR1 CERK CHD3 CHRM3 CHST1 CHST15 CHST3 CLDN1 CLEC18A CMBL CNKSR3 CNTN6 COL11A2 COL22A1 COL3A1 COL5A3 COLEC12 COX15 CPE CPNE2 CPNE7 CRACR2B CRMP1 CROT CRTC3 CTNND2 CTSZ CUX1 CUX2 CX3CL1 DAAM2 DACH2 DACT1 DAPK2 DCAF16 DCBLD1 DCC DCHS1 DCX DDB2 DDR2 DHX32 DIO3 DIRAS2 DIXDC1 DKK3 DMRT3 DMRTA1 DNER DOC2B DOCK8 DOK6 DPP10 DRD4 DUSP6 DYRK3 EBF4 EDA2R EFEMP2 EFHD1 EFNA5 EGFL7 EGFR ELMO1 ELOVL7 EMID1 EMP1 EMX2 ENDOD1 ENPP1 ENPP5 EPB41L3 EPB41L4A EPCAM EPHA4 EPHB3 EPHB6 EPS8L1 EPS8L2 ERBB4 ETNK2 ETV1 ETV4 F11R F2RL1 F2RL2 FABP7 FAIM2 FAM117A FAM149A FAM162A FAM167A FAM181A FAM216A FAM219A FAR2 FAS FAXDC2 FBLL1 FBLN1 FBXO22 FBXO32 FBXO33 FGD3 FGD4 FGF8 FGFBP3 FGFR3 FKBP9 FLVCR2 FN1 FNDC4 FNDC5 FOSL2 FOXA3 FOXB1 FOXG1 FOXJ1 FRAS1 FRAT1 FRMD3 FRZB FZD5 FZD8 GALNT10 GALNT16 GALNT17 GAS2L1 GAS7 GBE1 GCNT1 GCNT2 GDF7 GDPD2 GFM2 GFRA1 GLCCI1 GLIS3 GLUD2 GNAO1 GNAZ GNG12 GPA33 GPC2 GPR153 GPR176 GPR50 GPT2 GRB10 GREM1 GRIA1 GSDME GSTO2 HABP4 HBEGF HCN4 HEG1 HERPUD1 HES3 HEXIM1 HID1 HIPK2 HLA-B HLA-DPB1 HMCN2 HMGA2 HPSE2 HS6ST1 HS6ST2 HSDL2 HYDIN IFI16 IFIT1 IFITM1 IGF1R IGFBP3 IGLON5 IGSF3 IL17D IL17RD INAFM2 INPP5D INSM1 IP6K3 IRX3 ITGA2 ITGA9 ITGB5 ITPKB JAM2 JAZF1 JDP2 JPH3 JPH4 KALRN KCNJ5 KCNK10 KIAA1217 KIF21A KIF21B KIRREL2 KIT KITLG KLF10 KLHDC8B KLHL29 L1CAM L1TD1 LAG3 LAMB1 LAMB2 LAMP5 LDHA LEMD1 LGI2 LGR4 LHFPL6 LHX2 LHX5 LIMA1 LIMCH1 LIPA LIPG LITAF LIX1L LMAN1 LMO4 LMX1A LPAR1 LRIG1 LRIG3 LRRC37A3 LRRC4 LRRC4C LRRC55 LRRC8C LRRN2 LRRTM4 LTBP2 LUM LY6E LY6H MAML2 MAML3 MAN2B2 MAOB MAP1A MAP1LC3A MAP7 MAP9 MAPK4 MARCHF1 MARVELD2 MATN2 MATN3 MDGA1 MEST METRNL METTL24 METTL8 MFHAS1 MGST1 MMP11 MMP24 MOB3B MORC4 MPHOSPH6 MSRB3 MSX1 MTHFD1L MTHFD2 MTSS1 MXRA5 MYCL MYL9 MYO3B MYO5B NATD1 NAV3 NCAM1 NDRG2 NDUFA9 NIBAN1 NKD1 NMNAT2 NOG NOS2 NPY2R NR2E1 NR2F2 NRG1 NRN1 NRP1 NRP2 NSG1 NTF3 NTRK2 NTRK3 NXPH2 OLFM3 OLFML2B OPN3 OTX1 PACS1 PALM3 PAMR1 PAPSS2 PARD3B PAX3 PAX6 PBX3 PCDH17 PCDH18 PCDHB10 PCDHB11 PCDHB14 PDE4B PDK1 PDLIM1 PDP1 PDZD4 PECR PELO PEX2 PHACTR2 PHF2 PHGDH PID1 PIK3C2B PIP4P2 PITPNM2 PKNOX2 PLA2G12A PLCH2 PLEKHA1 PLEKHB1 PLIN5 PLK2 PLOD2 PMEL POLH POU3F3 PPARA PPP1R16B PPP1R1A PPP2R2B PRKAB2 PRKCB PRMT8 PRNP PRR5L PRRT4 PTCD2 PTCHD4 PTPRM PTPRZ1 PTX3 RAB11FIP4 RAB15 RAB30 RAB32 RAI14 RAPGEF5 RASA3 RASGEF1B RASGEF1C RASL12 RASSF2 RAX RBFOX1 RCAN2 RDM1 RELN RFLNB RFX2 RFX4 RGMB RHOB RHOU RIMBP2 RIN2 RING1 RINT1 RIPOR2 RNF157 RNF182 ROBO2 ROGDI RPL9 RPS15A RPS27L RPS3A RPS6KA2 RRM2B RSPO1 RSPO2 RTL1 S1PR3 SALL2 SALL3 SAMD12 SCARF2 SCHIP1 SCMH1 SCUBE2 SCUBE3 SDHAF3 SDHD SDK1 SEL1L3 SEMA3C SEMA5A SEPTIN8 SESN1 SESN2 SEZ6L SFXN1 SGPL1 SH3BP5 SHANK1 SHANK2 SHISAL2B SHROOM4 SIAH2 SIX3 SLC16A8 SLC1A4 SLC22A23 SLC23A2 SLC25A4 SLC27A3 SLC2A1 SLC2A3 SLC35D4 SLC45A3 SLC5A6 SLC6A15 SLC6A9 SLC7A1 SLC7A3 SLC7A5 SLCO3A1 SLIT3 SMN1 SMOC1 SMYD2 SNTB1 SNX25 SOCS2 SORBS2 SORCS1 SOX1 SOX2 SOX3 SOX4 SOX5 SPAG6 SPATA18 SPHK1 SPIRE1 SPON1 SPRED1 SPRY1 SPRY2 SPRY4 SPTLC3 ST6GALNAC5 ST8SIA2 STK26 STON2 STOX1 STOX2 STRA6 SULT1C2 SULT1C4 SV2C SYP SYT7 SYT9 TAGLN3 TCIM TDRD7 TEK TENM1 TET3 TFAP2A TFB1M TFRC TGFB2 THSD4 TIAM1 TINCR TKTL1 TMEM114 TMEM132B TMEM132C TMEM169 TMEM200A TMEM200C TMEM221 TMEM255A TMEM268 TMEM38B TMTC1 TNC TNFRSF10C TNFRSF19 TNIK TOX TP53INP2 TPPP TRABD2B TRAM2 TRIM71 TRPC4 TRPS1 TSC22D3 TSHZ3 TSPAN15 TTC9 TTYH2 TUBB4A TUBB6 TUNAR TXNIP TXNRD2 UBE2QL1 ULBP1 UNC13B VASN VAV3 VCAM1 VIM VRTN VSNL1 VSTM2L VSTM4 VTN VWDE WASF1 WFIKKN1 WNT1 WNT5A WNT7B WSCD1 ZBED3 ZFHX2 ZIC1 ZMAT3 ZNF185 ZNF385D ZNF483 ZNF521 ZNF561

Column: 12015_2025_10972_MOESM5_ESM.xlsx-Sheet1-gene_name
Genes (655): ABLIM1 ABTB3 ACTC1 ACVR1 ADA ADAMTS10 ADAMTS16 ADAMTS19 ADAMTS9 ADCY5 ADRA2B AFAP1 AGPAT3 AGPAT4 AJAP1 AK4 AK5 ALCAM ALDH2 ALDOC ANK1 ANKRD18A ANKRD18B ANOS1 ANXA11 ANXA2 AP2A2 APLP1 APOBEC3C ARAP3 ARFGEF3 ARHGAP10 ARHGEF6 ARID5B ARRDC4 ARX ASAP3 ASCC3 ASIC1 ASXL3 ATP2B1 ATP2B4 ATP7A AXIN2 B3GALT1 B3GNT4 B4GALT1 BAIAP3 BAMBI BARHL1 BBS4 BBS7 BBS9 BCHE BCL2 BCL2L11 BCO1 BEGAIN BLACAT1 BLOC1S2 BMF BMP1 BMP2 BMP4 BNC2 BOC BOK BTG2 C1GALT1 C6orf141 CABLES1 CACHD1 CACNA1C CACNG4 CAMK2A CAPN5 CAPN6 CAVIN3 CBR4 CBX4 CBX8 CCDC184 CCDC80 CCDC88C CCN2 CCNG2 CD200 CD248 CD2AP CD83 CD99 CDC42BPG CDC42EP3 CDH10 CDH6 CDH7 CDHR1 CDKN1A CDON CDYL2 CELSR1 CERK CHD3 CHRM3 CHST1 CHST15 CHST3 CLDN1 CLEC18A CMBL CNKSR3 CNTN6 COL11A2 COL22A1 COL3A1 COL5A3 COLEC12 COX15 CPE CPNE2 CPNE7 CRACR2B CRMP1 CROT CRTC3 CTNND2 CTSZ CUX1 CUX2 CX3CL1 DAAM2 DACH2 DACT1 DAPK2 DCAF16 DCBLD1 DCC DCHS1 DCX DDB2 DDR2 DHX32 DIO3 DIRAS2 DIXDC1 DKK3 DMRT3 DMRTA1 DNER DOC2B DOCK8 DOK6 DPP10 DRD4 DUSP6 DYRK3 EBF4 EDA2R EFEMP2 EFHD1 EFNA5 EGFL7 EGFR ELMO1 ELOVL7 EMID1 EMP1 EMX2 ENDOD1 ENPP1 ENPP5 EPB41L3 EPB41L4A EPCAM EPHA4 EPHB3 EPHB6 EPS8L1 EPS8L2 ERBB4 ETNK2 ETV1 ETV4 F11R F2RL1 F2RL2 FABP7 FAIM2 FAM117A FAM149A FAM162A FAM167A FAM181A FAM216A FAM219A FAR2 FAS FAXDC2 FBLL1 FBLN1 FBXO22 FBXO32 FBXO33 FGD3 FGD4 FGF8 FGFBP3 FGFR3 FKBP9 FLVCR2 FN1 FNDC4 FNDC5 FOSL2 FOXA3 FOXB1 FOXG1 FOXJ1 FRAS1 FRAT1 FRMD3 FRZB FZD5 FZD8 GALNT10 GALNT16 GALNT17 GAS2L1 GAS7 GBE1 GCNT1 GCNT2 GDF7 GDPD2 GFM2 GFRA1 GLCCI1 GLIS3 GLUD2 GNAO1 GNAZ GNG12 GPA33 GPC2 GPR153 GPR176 GPR50 GPT2 GRB10 GREM1 GRIA1 GSDME GSTO2 HABP4 HBEGF HCN4 HEG1 HERPUD1 HES3 HEXIM1 HID1 HIPK2 HLA-B HLA-DPB1 HMCN2 HMGA2 HPSE2 HS6ST1 HS6ST2 HSDL2 HYDIN IFI16 IFIT1 IFITM1 IGF1R IGFBP3 IGLON5 IGSF3 IL17D IL17RD INAFM2 INPP5D INSM1 IP6K3 IRX3 ITGA2 ITGA9 ITGB5 ITPKB JAM2 JAZF1 JDP2 JPH3 JPH4 KALRN KCNJ5 KCNK10 KIAA1217 KIF21A KIF21B KIRREL2 KIT KITLG KLF10 KLHDC8B KLHL29 L1CAM L1TD1 LAG3 LAMB1 LAMB2 LAMP5 LDHA LEMD1 LGI2 LGR4 LHFPL6 LHX2 LHX5 LIMA1 LIMCH1 LIPA LIPG LITAF LIX1L LMAN1 LMO4 LMX1A LPAR1 LRIG1 LRIG3 LRRC37A3 LRRC4 LRRC4C LRRC55 LRRC8C LRRN2 LRRTM4 LTBP2 LUM LY6E LY6H MAML2 MAML3 MAN2B2 MAOB MAP1A MAP1LC3A MAP7 MAP9 MAPK4 MARCHF1 MARVELD2 MATN2 MATN3 MDGA1 MEST METRNL METTL24 METTL8 MFHAS1 MGST1 MMP11 MMP24 MOB3B MORC4 MPHOSPH6 MSRB3 MSX1 MTHFD1L MTHFD2 MTSS1 MXRA5 MYCL MYL9 MYO3B MYO5B NATD1 NAV3 NBL1 NCAM1 NDRG2 NDUFA9 NIBAN1 NKD1 NMNAT2 NOG NOS2 NPY2R NR2E1 NR2F2 NRG1 NRN1 NRP1 NRP2 NSG1 NTF3 NTRK2 NTRK3 NXPH2 OLFM3 OLFML2B OPN3 OTX1 PACS1 PALM3 PAMR1 PAPSS2 PARD3B PAX3 PAX6 PBX3 PCDH17 PCDH18 PCDHB10 PCDHB11 PCDHB14 PDE4B PDK1 PDLIM1 PDP1 PDZD4 PECR PELO PEX2 PHACTR2 PHF2 PHGDH PID1 PIK3C2B PIP4P2 PITPNM2 PKNOX2 PLA2G12A PLCH2 PLEKHA1 PLEKHB1 PLIN5 PLK2 PLOD2 PMEL POLH POU3F3 PPARA PPP1R16B PPP1R1A PPP2R2B PRKAB2 PRKCB PRMT8 PRNP PRR5L PRRT4 PTCD2 PTCHD4 PTPRM PTPRZ1 PTX3 RAB11FIP4 RAB15 RAB30 RAB32 RAI14 RAPGEF5 RASA3 RASGEF1B RASGEF1C RASL12 RASSF2 RAX RBFOX1 RCAN2 RDM1 RELN RFLNB RFX2 RFX4 RGMB RHOB RHOU RIMBP2 RIN2 RING1 RINT1 RIPOR2 RNF157 RNF182 ROBO2 ROGDI RPL9 RPS15A RPS27L RPS3A RPS6KA2 RRM2B RSPO1 RSPO2 RTL1 S1PR3 SALL2 SALL3 SAMD12 SCARF2 SCHIP1 SCMH1 SCUBE2 SCUBE3 SDHAF3 SDHD SDK1 SEL1L3 SEMA3C SEMA5A SEPTIN8 SESN1 SESN2 SEZ6L SFXN1 SGPL1 SH3BP5 SHANK1 SHANK2 SHISAL2B SHROOM4 SIAH2 SIX3 SLC16A8 SLC1A4 SLC22A23 SLC23A2 SLC25A4 SLC27A3 SLC2A1 SLC2A3 SLC35D4 SLC45A3 SLC5A6 SLC6A15 SLC6A9 SLC7A1 SLC7A3 SLC7A5 SLCO3A1 SLIT3 SMN1 SMOC1 SMYD2 SNTB1 SNX25 SOCS2 SORBS2 SORCS1 SOX1 SOX2 SOX3 SOX4 SOX5 SPAG6 SPATA18 SPHK1 SPIRE1 SPON1 SPRED1 SPRY1 SPRY2 SPRY4 SPTLC3 ST6GALNAC5 ST8SIA2 STK26 STON2 STOX1 STOX2 STRA6 SULT1C2 SULT1C4 SV2C SYP SYT7 SYT9 TAGLN3 TCIM TDRD7 TEK TENM1 TET3 TFAP2A TFB1M TFRC TGFB2 THSD4 TIAM1 TINCR TKTL1 TMEM114 TMEM132B TMEM132C TMEM169 TMEM200A TMEM200C TMEM221 TMEM255A TMEM268 TMEM38B TMTC1 TNC TNFRSF10C TNFRSF19 TNIK TOX TP53INP2 TPPP TRABD2B TRAM2 TRIM71 TRPC4 TRPS1 TSC22D3 TSHZ3 TSPAN15 TTC9 TTYH2 TUBB4A TUBB6 TUNAR TXNIP TXNRD2 UBE2QL1 ULBP1 UNC13B VASN VAV3 VCAM1 VIM VRTN VSNL1 VSTM2L VSTM4 VTN VWDE WASF1 WFIKKN1 WNT1 WNT5A WNT7B WSCD1 ZBED3 ZFHX2 ZIC1 ZMAT3 ZNF185 ZNF385D ZNF483 ZNF521 ZNF561

Column: 12015_2025_10972_MOESM6_ESM.xlsx-Sheet1-gene_id
Genes (1986): AADAT AATF ABCB1 ABCB4 ABCC8 ABCD4 ABHD12 ABHD14B ABHD18 ABLIM1 ABRAXAS1 ABTB2 ABTB3 ACBD4 ACCS ACKR3 ACLY ACP6 ACSL4 ACTA2 ACTB ACTC1 ACTG1 ACTN2 ACVR2A ADA ADAMTS10 ADAMTS12 ADAMTS15 ADAMTS16 ADAMTS18 ADAMTS2 ADAMTS4 ADAMTS5 ADAMTS6 ADAMTSL1 ADAMTSL4 ADAT2 ADCY2 ADCY7 ADCYAP1R1 ADD1 ADGRB1 ADGRG1 ADGRL3 ADGRV1 ADO ADRM1 ADSS1 AFG2B AGAP3 AGAP9 AGO2 AGPAT3 AHNAK AHNAK2 AK5 AKAP12 AKAP6 AKNA ALCAM ALDH16A1 ALDH1A1 ALDH9A1 ALYREF AMFR AMIGO2 AMMECR1L ANGEL1 ANKDD1A ANKH ANKRD1 ANKRD18A ANKRD33B ANKRD34B ANKRD36C ANKRD42 ANKRD46 ANKS1B ANOS1 ANP32A ANXA2 ANXA9 AP1G2 AP1M1 AP1S2 AP2A2 AP3B1 APC APCDD1 APOBEC3C APOL2 APOO APPBP2 ARAP3 ARF6 ARFGEF3 ARG2 ARGLU1 ARHGAP10 ARHGAP18 ARHGAP21 ARHGAP22 ARHGAP27 ARHGAP28 ARHGAP35 ARHGAP39 ARHGAP42 ARHGAP45 ARHGDIA ARHGEF2 ARHGEF4 ARHGEF40 ARHGEF9 ARID3C ARID5B ARL3 ARL4A ARL4C ARL6IP6 ARMC7 ARMC9 ARPC3 ARPC5 ARPC5L ARRDC3 ARSB ARSG ARX ASAP2 ASF1B ASPHD2 ASPNAT ASS1 ATE1 ATG4D ATOH8 ATP10D ATP1A2 ATP1B1 ATP6V1D ATP6V1G1 ATP6V1G2 ATRIP ATRNL1 ATXN1 ATXN10 ATXN7L3 AUH AXIN1 AXL AZIN1 AZIN2 B3GALT1 B3GALT6 B4GALT6 B9D2 BAD BAMBI BASP1 BAZ1A BAZ1B BBS9 BCAM BCAP31 BCAR1 BCAR3 BCCIP BCL11A BCL2 BCL2L11 BCR BEGAIN BEX2 BEX3 BLACAT1 BLCAP BLVRA BMF BMP2 BMP6 BMP7 BMPR2 BOK BRD8 BRK1 BRMS1 BST2 BTG1 BTN3A1 BTN3A2 BUD31 BZW1 BZW2 C1RL C1orf35 C1orf54 C2CD4C C2orf72 C4orf33 C6orf120 C6orf47 C8orf58 CA12 CA14 CA8 CAB39 CABP7 CACHD1 CACNA1A CACNA1E CACNA2D1 CACNB2 CACNB4 CACNG7 CADM2 CADPS CALCRL CALM1 CALM3 CAMK2A CAPN6 CARHSP1 CARMIL1 CARMIL3 CASD1 CASKIN2 CASP3 CASP7 CASZ1 CAVIN1 CBX7 CCAR2 CCDC191 CCDC33 CCDC40 CCDC80 CCDC88C CCKBR CCM2 CCN2 CCNB1IP1 CCND1 CCNJL CCT5 CD200 CD2BP2 CD4 CD47 CD82 CD83 CD99 CDC25A CDC42EP3 CDC6 CDCA4 CDH11 CDH13 CDH2 CDH20 CDH23 CDH7 CDK14 CDK18 CDK5 CDK5R1 CDK5RAP3 CDK6 CDKN1B CDKN2B CDO1 CEBPG CEL CELF5 CEMIP2 CENPB CEP126 CEP152 CEP44 CEP89 CERK CES2 CETN2 CFAP20DC CFAP263 CFAP418 CFAP46 CFL1 CGNL1 CGREF1 CHAC1 CHAF1A CHD4 CHDH CHIC2 CHL1 CHML CHMP4B CHPF CHRDL1 CHRNA4 CHST1 CHST10 CHST15 CHST3 CHST6 CIART CIMAP3 CISD1 CLCN2 CLCNKB CLDN10 CLDN11 CLDN19 CLDN6 CLEC18A CLEC18B CLEC18C CLIC6 CLIP2 CLMP CLN8 CLSTN2 CLU CMTM5 CMTM8 CNDP2 CNN3 CNNM1 CNP CNTN1 CNTN6 CNTNAP2 CNTNAP3 CNTNAP3B COBL COCH COL11A1 COL18A1 COL1A1 COL1A2 COL22A1 COL24A1 COL26A1 COL3A1 COL4A5 COL4A6 COL5A1 COL5A3 COLEC12 COLGALT2 COQ7 COQ8A CORO2A CORO6 CP CPAMD8 CPE CPNE8 CPSF2 CPSF6 CRABP1 CRABP2 CRACR2B CREB3L1 CREB5 CREBRF CREG1 CREG2 CRIP2 CRISPLD1 CSF1 CSMD2 CSNK1D CSRNP3 CSTPP1 CTDP1 CTDSP1 CTDSPL CTNNA1 CTNNA2 CTNND2 CTSC CTSD CTTNBP2 CTXN1 CUEDC1 CUEDC2 CUL1 CUX1 CUX2 CX3CL1 CXADR CYB5D2 CYB5R2 CYB5R3 CYLD CYP26B1 CYP27C1 CYP2S1 CYTH1 CYYR1 DAAM2 DAB1 DAB2 DACH1 DAXX DBX1 DCAF8 DCBLD2 DCDC1 DCTN3 DDAH2 DDIT4L DDR1 DDX1 DDX25 DDX31 DDX39B DDX3X DENND11 DENND5B DGCR2 DGKE DGLUCY DHFR DHRS13 DHRS3 DHX16 DIPK2A DISP3 DKK3 DLG2 DLK1 DLX1 DLX2 DLX5 DMKN DMRT3 DMRTA2 DMTF1 DNAAF11 DNAAF5 DNAH7 DNAI3 DNAJA2 DNAJB4 DNAJC11 DNAJC12 DNAJC15 DNAL1 DNER DNM1 DNMT3B DOCK11 DOCK3 DOCK5 DOK5 DPH1 DPP10 DPP3 DPP7 DPPA4 DPY19L2 DPYD DPYSL2 DPYSL4 DPYSL5 DRC1 DRC11 DRC9 DRD4 DRP2 DSC2 DSC3 DSTN DTNA DTX4 DUSP15 DUSP16 DUSP4 DYM DYNLT1 DYNLT2 DYRK4 DZIP1L E2F1 EAPP EBAG9 EBF2 EBF3 EBNA1BP2 ECEL1 EDA EDA2R EDIL3 EEF1B2 EEPD1 EFEMP1 EFHD1 EFHD2 EFNA4 EFNA5 EFNB1 EFNB2 EGF EGFR EGLN1 EGR3 EHD3 EID1 EID2 EID2B EIF2AK4 EIF2S3 EIF3E EIF3F EIF3H EIF3L EIF4A3 EIF4G2 EIF5A ELAPOR2 ELAVL1 ELF4 ELFN2 ELK3 ELMO1 EMC10 EMC2 EMC8 EMID1 EMILIN1 EMILIN2 EMILIN3 EML1 EMP1 ENC1 ENGASE ENO3 ENOPH1 ENOSF1 ENPP2 ENTPD1 ENTPD4 EOMES EPB41L3 EPB41L4A EPG5 EPHA4 EPHA5 EPHA7 EPHB1 EPHB2 EPHB3 EPHX2 EPM2AIP1 EPPK1 ERBB2 ERBB4 ERBIN ERMAP ERMP1 ERO1B ERV3-1 ESPN ESRRG ESYT2 ETS1 EXOSC4 EXT1 EYA4 EZR F2RL1 F3 FABP7 FADD FAM111B FAM114A1 FAM117A FAM13A FAM13C FAM171B FAM181A FAM181B FAM184A FAM185A FAM217B FAM219A FAM222A FASTKD1 FAT4 FBLIM1 FBLN1 FBLN2 FBLN5 FBXL14 FBXL19 FBXL2 FBXL7 FBXO16 FBXO21 FBXO32 FBXO36 FBXO41 FBXO7 FBXW7 FEN1 FER1L5 FEZ1 FEZ2 FEZF2 FGD6 FGFR1 FGFR2 FGFR3 FHL1 FIGNL1 FILIP1 FJX1 FKBP5 FLRT2 FN3KRP FNBP1L FOXG1 FOXI3 FOXJ1 FOXK1 FOXN2 FOXP1 FPGT FRAS1 FRAT2 FRMD3 FRMD8 FRMPD3 FRZB FUBP1 FURIN FUT9 FXYD5 FZD5 FZD7 G0S2 GAB2 GABRA2 GABRA5 GABRB2 GAD1 GALNT10 GALNT12 GALNT13 GALNT18 GALNT2 GALT GARNL3 GAS1 GAS2L1 GATM GCNT2 GDF7 GDI1 GEMIN4 GFRA1 GFRA2 GGA2 GGNBP2 GGT1 GIPC1 GIPR GJA1 GJD2 GLB1L3 GLDC GLI3 GLIPR2 GLIS2 GLIS3 GLOD4 GLYATL1 GLYCTK GMFB GMNN GNB1 GNB2 GNG12 GNL1 GOLM2 GORAB GPBP1L1 GPC3 GPC4 GPCPD1 GPM6A GPM6B GPR135 GPR137 GPR161 GPR162 GPR173 GPR176 GPR63 GPT2 GRAMD1B GRAMD2B GRB2 GREB1L GREM2 GRHPR GRIA1 GRIK2 GRIK5 GRIN2A GRIN2B GRK5 GRK6 GRSF1 GSDMD GSE1 GSR GSTM2 GSTP1 GSX2 GTF2F2 GTF2IRD2B GUCY1A1 GUCY1A2 GYG2 GYPC H2AZ1 H2AZ2 HABP4 HACD4 HAPSTR2 HAUS2 HBEGF HCFC1R1 HDAC8 HDC HDGFL2 HEATR5A HEMK2 HES6 HES7 HIGD1A HIP1 HIRIP3 HK1 HLA-DOA HLA-DQB1 HLA-DRB1 HMCES HMCN1 HMGA1 HMGA2 HMGB3 HMGCLL1 HNRNPH2 HOOK1 HPCAL4 HPS3 HPSE2 HRC HRH2 HS6ST1 HSD17B11 HSD17B14 HSD17B7 HSD17B8 HSDL1 HSDL2 HSP90AA1 HTATSF1 HTR2C HTRA1 HUNK IBTK ID1 ID2 ID3 ID4 IDH1 IFFO2 IFT22 IFT38 IFT54 IFT57 IFT70B IFT81 IGF1R IGFBP3 IGFBP4 IGFBP5 IGFBP7 IGFL4 IGSF1 IGSF11 IGSF21 IKZF5 IL11RA IL13RA1 IL17RC IMPDH1 INAFM1 INAFM2 INMT INPP5A INPP5J INSIG1 IP6K2 IP6K3 IQCE IQSEC2 IQSEC3 IRF2BP1 IRF2BPL IRS1 ITGA1 ITGA2 ITGA2B ITGA6 ITGB5 ITGB8 ITIH5 ITPA ITPKB ITPRID2 ITSN1 JAG1 JAK1 JAK2 JAK3 JAM2 JAM3 JAZF1 JDP2 JPH4 JUP KANK3 KANK4 KATNB1 KAZN KCNH8 KCNIP2 KCNIP3 KCNJ13 KCNK5 KCNMB4 KCP KCTD12 KCTD13 KCTD5 KDM4A KDM4B KDM6A KDR KHDC4 KHDRBS2 KIAA1217 KIAA2013 KIF13A KIF1B KIF1C KIF21A KIF26B KIF3B KIFBP KIFC3 KIRREL1 KITLG KLF10 KLF15 KLHL13 KLHL14 KLHL5 KLHL7 KMT2D KRCC1 KRT19 L3HYPDH L3MBTL1 LACTB LAMA4 LANCL2 LAP3 LARGE1 LASP1 LASP1NB LCN9 LDB2 LEFTY2 LEMD1 LENG8 LETM2 LHFPL2 LHFPL6 LHX5 LHX9 LIMA1 LIMCH1 LIMD2 LIN28A LIN28B LINGO1 LINGO2 LITAF LIX1 LIX1L LLGL2 LMAN1 LMBR1L LMNA LMNB1 LMNB2 LMO1 LMO2 LMO3 LMOD1 LMX1A LOC102724428 LOC102724560 LOXL1 LOXL2 LPCAT1 LPIN1 LPIN3 LPL LRATD1 LRIG1 LRP2 LRP2BP LRP4 LRRC17 LRRC23 LRRC3 LRRC4 LRRC47 LRRC8C LRRC8D LRRN1 LRRTM3 LSR LTBP2 LUC7L3 LUM LY6E LY6H LYN LYPD1 LYPD6 LYST LZTS1 MACROH2A1 MAD1L1 MAF MAGED1 MAMDC2 MAML2 MAN2B2 MAOB MAP1LC3B MAP1S MAP2 MAP2K1 MAP3K12 MAP4 MAP7 MAPK1 MAPKAP1 MAPKAPK2 MARCHF1 MARCHF2 MARCKS MASP1 MAT2A MATN2 MBD4 MBIP MBNL1 MBNL3 MCTP1 MCUR1 MDK ME1 MED12L MED28 MEF2C MEGF10 MEGF8 MEGF9 MEIS1 MEIS2 MELTF MERTK MESD METAP1D METTL17 MFAP3L MFHAS1 MGAT4B MICAL1 MID1 MIDEAS MIF4GD MINDY1 MIPEP MIPOL1 MKNK2 MLC1 MLF1 MLH1 MLLT1 MMP14 MMP2 MOB3A MORF4L1 MORN4 MPPED1 MPZ MRFAP1 MRGBP MROH8 MRPS25 MRS2 MSI2 MSRB3 MST1 MSX1 MSX2 MTARC2 MTCL1 MTDH MTERF4 MTM1 MTMR7 MTR MVB12B MXD1 MXRA5 MYBL1 MYBL2 MYO15A MYO1E MYO7A MYO9A N4BP2L1 N4BP3 NAALAD2 NAB2 NALF2 NANP NARS2 NAV1 NBAS NBPF1 NBPF15 NBPF8 NCOA6 NCR3LG1 NDFIP1 NDNF NDRG2 NDST4 NDUFAF6 NECAB2 NECTIN2 NEDD4 NEDD9 NEFL NEGR1 NEK11 NELL2 NENF NEU3 NEUROD1 NEUROG2 NFATC1 NGFR NGRN NHLH1 NHLH2 NHSL1 NHSL2 NIBAN2 NICOL1 NID1 NID2 NINL NKD1 NLK NME7 NMNAT3 NMU NOCT NOL4 NOMO3 NOS2 NOS3 NOTCH3 NOTCH4 NPAS1 NPC2 NPTN NPTX2 NQO1 NR2C2 NR2F1 NR2F2 NRARP NRAS NRBF2 NRG1 NRIP3 NRN1 NRSN2 NRXN3 NSUN7 NTN1 NTRK2 NTRK3 NUAK1 NUCLEOLIN NUDC NUDT16 NUDT16L1 NUMBL NUP62CL NXN OCLN ODAD2 ODAD4 ODC1 OGDH OGT OLFM2 OLFML2A OLFML2B OLIG2 OPN3 OSBPL10 OSBPL11 OSBPL3 OSBPL5 OSBPL6 OSBPL7 OSCP1 OTX1 OTX2 OXA1L OXTR P3H2 PABIR1 PABIR3 PABPC1L PABPC4L PACSIN1 PACSIN2 PACSIN3 PAF1 PAIP1 PALD1 PALM3 PAPPA PAPSS1 PAQR7 PARD6G PARN PARP16 PARVB PASK PAX6 PAXBP1 PBX1 PBX3 PCBD1 PCDH1 PCDH10 PCDH7 PCDHA7 PCDHAC2 PCDHB15 PCGF5 PCGF6 PCLO PCNA PCNX2 PCSK1N PCSK9 PCYT1B PDCD5 PDCL3 PDE1A PDE4B PDE4DIP PDE6D PDGFA PDGFB PDGFD PDGFRA PDIA3 PDLIM2 PDLIM3 PDLIM5 PDP1 PDPN PDXK PDZD4 PDZRN3 PEG10 PELI1 PER1 PGAP4 PGAP6 PGBD2 PGBD5 PGGHG PHAX PHC1 PHF11 PHF13 PHF23 PHKA1 PHLDA1 PHLDB1 PHYH PHYHIP PI15 PIAS1 PIAS4 PIBF1 PIGP PIK3IP1 PINX1 PIP4P2 PIP5K1B PITPNA PKDCC PKIB PKIG PKMYT1 PKP2 PLA2G15 PLA2G3 PLAAT3 PLCD1 PLCE1 PLCL1 PLEKHA1 PLEKHA2 PLEKHA7 PLEKHB1 PLEKHD1 PLEKHF2 PLEKHG1 PLEKHG2 PLEKHG3 PLEKHH1 PLEKHH2 PLEKHM3 PLIN3 PLLP PLP1 PLPP1 PLPP3 PLPPR3 PLTP PLXDC2 PLXNA2 PLXNB1 PLXNB2 PLXND1 PMEPA1 PMP22 PNCK PNISR PNMA3 PODXL POFUT1 POLR3E POLR3H POLR3K PON2 POU3F3 POU3F4 PPARGC1A PPIB PPIC PPIL6 PPL PPM1G PPM1K PPOX PPP1CA PPP1R10 PPP1R14C PPP1R18 PPP1R26 PPP1R3C PPP1R3D PPP1R3E PPP1R7 PPP4R4 PPP6R1 PRAG1 PRDM16 PRDM5 PRELID2 PRELP PREPL PREX1 PREX2 PRIM1 PRIMA1 PRKACB PRKAG2 PRKAR1A PRKAR2B PRKCB PRKCG PRMT2 PRMT8 PROM1 PROX1 PRPF18 PRPS1 PRRX1 PRSS23 PRSS33 PRTG PRUNE2 PRX PRXL2B PSAP PSAT1 PSD PSD2 PSD3 PSMB2 PSMC2 PSMC3IP PSMC5 PSMD1 PSMD12 PSMD2 PSPH PTCH1 PTCHD1 PTGS1 PTH1R PTK2 PTOV1 PTP4A3 PTPDC1 PTPN5 PTPRE PTPRH PTPRJ PTPRM PTPRO PTPRZ1 PTTG1IP PTX3 PURA PWWP3B PYGB PYGL PYGM QKI QPRT RAB10 RAB11FIP1 RAB11FIP2 RAB11FIP3 RAB11FIP4 RAB1B RAB27B RAB2A RAB31 RAB36 RAB38 RAB7A RAB8B RAB9A RABL2B RACK1 RAD52 RADIL RAI14 RALGPS2 RANBP1 RAP1GAP RAP1GAP2 RAPGEF1 RAPGEF2 RAPGEF5 RARB RASA3 RASAL2 RASD1 RASGEF1A RASGEF1C RASL10B RASL11B RASSF7 RAVER1 RAX RBBP8 RBM20 RBM24 RBM4 RBM42 RBM4B RBMS1 RBP1 RBPMS RBPMS2 RCAN2 RCAN3 RCC1 RCCD1 RCL1 RDH10 RDM1 RDX RECK REEP5 RELL2 RERE REST RFTN1 RFX3 RFX4 RGPD8 RGS10 RGS20 RGS5 RHBDD2 RHEB RHOBTB3 RHOT1 RHOU RIC3 RIC8A RIC8B RIMBP2 RIMS1 RIPK1 RIPOR2 RIPOR3 RNF141 RNF175 RNF182 RNF187 RNF40 RNH1 RNPC3 RNPEPL1 ROBO1 ROBO2 ROR1 RORB RPA1 RPGR RPIA RPL10 RPL10A RPL18A RPL19 RPL23 RPL23A RPL27 RPL29 RPL3 RPL30 RPL32 RPL35A RPL37 RPL37A RPL39 RPL5 RPLP0 RPS11 RPS13 RPS18 RPS27 RPS28 RPS29 RPS4X RPS8 RPUSD1 RRP7A RSPO2 RSPO3 RTF2 RTKN2 RTL1 RTN4 RUVBL1 S1PR3 SAE1 SALL3 SAMD1 SAMD11 SAMD4B SAMD5 SAP30L SAT1 SATB1 SAXO2 SCAF4 SCAMP5 SCARF2 SCG5 SCGN SCML1 SCML2 SCN4A SCNN1D SCOC SCRG1 SCRIB SCUBE1 SCUBE2 SCUBE3 SDC2 SDK1 SEL1L3 SELENBP1 SELENOK SEMA3A SEMA3C SEMA3D SEMA4D SEMA5A SEMA6A SENP6 SEPTIN2 SEPTIN6 SEPTIN9 SERPINB9 SERPINE2 SERPINF1 SESN2 SF3B2 SFRP1 SFRP2 SFT2D2 SFXN4 SGIP1 SGPL1 SGSM1 SH2B2 SH2D5 SH3BP4 SH3BP5 SH3GL1 SH3GL3 SH3KBP1 SH3PXD2A SHF SHISA2 SHISA9 SHROOM4 SHTN1 SIDT2 SIPA1L3 SKP2 SLBP SLC11A2 SLC12A2 SLC15A4 SLC16A10 SLC16A7 SLC16A9 SLC17A9 SLC1A3 SLC1A4 SLC22A23 SLC22A31 SLC25A1 SLC25A24 SLC25A25 SLC25A26 SLC25A27 SLC25A4 SLC29A1 SLC2A10 SLC2A12 SLC32A1 SLC35D1 SLC35D2 SLC35F2 SLC35G1 SLC38A10 SLC38A5 SLC39A8 SLC43A2 SLC44A2 SLC4A3 SLC4A4 SLC5A6 SLC66A1 SLC68A1 SLC8A1 SLC8A2 SLC9D1 SLCO1A2 SLCO3A1 SLF1 SLIT1 SLIT2 SLIT3 SLITRK2 SLTM SMAD3 SMAD6 SMAP1 SMARCA5 SMARCB1 SMC3 SMCO4 SMG1 SMIM13 SMIM14 SMIM15 SMNDC1 SMOC1 SNCG SNN SNRNP25 SNTB2 SNX25 SNX32 SNX8 SOCS2 SORBS1 SORBS2 SORBS3 SORCS2 SORD SOX13 SOX3 SOX6 SOX8 SPA17 SPARC SPART SPATA31H1 SPATS2L SPECC1L SPEF2 SPIN3 SPINT2 SPIRE1 SPIRE2 SPOCK1 SPP1 SPR SPRING1 SPRY2 SPRY4 SPRYD3 SPSB1 SPSB4 SPTAN1 SQSTM1 SRC SRGAP2 SRGAP2C SRGAP3 SRSF3 SRSF5 SSBP2 SSBP3 SSC4D SSNA1 SSPN ST3GAL2 ST3GAL3 ST3GAL5 ST6GAL1 ST6GAL2 ST8SIA1 ST8SIA4 STARD4 STC1 STIM2 STK32A STK32C STK39 STON1 STON2 STOX1 STRA6 STRIP1 STUB1 STX1A STXBP6 SUCLG1 SUCO SUFU SULF2 SULT1C4 SULT4A1 SUMF1 SUPT16H SUPT3H SUSD2 SUSD4 SUSD6 SYBU SYDE1 SYDE2 SYNJ2 SYNM SYNPO SYT17 SYT6 SYTL2 TAC3 TAF4B TAFA5 TAGLN2 TAMALIN TANC1 TAP2 TARS1 TASOR TBC1D1 TBC1D16 TBC1D4 TBC1D9 TBCB TCEA1 TCEA2 TCEAL9 TCF19 TCF4 TCIM TCTN2 TEK TENM1 TENT4A TENT5B TESMIN TFAP2C TFDP2 TGFB2 TGFBR1 TGFBR3 TGIF1 TH THBS1 THOC6 TIGD1 TIMM10B TIMM23 TIMMDC1 TIMP2 TINCR TJP3 TK1 TKTL1 TLCD3A TLN1 TLN2 TMEM115 TMEM117 TMEM120A TMEM131L TMEM132B TMEM132C TMEM132D TMEM138 TMEM145 TMEM147 TMEM14A TMEM158 TMEM164 TMEM168 TMEM184B TMEM200A TMEM203 TMEM221 TMEM260 TMEM38B TMEM47 TMEM63A TMEM63C TMEM64 TMEM65 TMEM74 TMEM97 TMPRSS5 TMSB10 TMSB4X TNC TNFRSF19 TNIK TNIP2 TNNT1 TNRC6B TNRC6C TNS1 TOB2 TOMM34 TOP2B TP53 TPBG TPM3 TPPP3 TPRN TRABD2A TRAF6 TRANK1 TRDMT1 TRERF1 TRH TRIM14 TRIM2 TRIM3 TRIM45 TRIM52 TRIM56 TRIM6 TRIM66 TRIM71 TRIM9 TRMT10B TRNP1 TRPC4 TRPM3 TRPM4 TRPV3 TSC22D3 TSEN34 TSHZ2 TSPAN15 TSPAN3 TSPAN31 TSPAN5 TSPOAP1 TTBK1 TTC14 TTC23 TTC32 TTC7A TTF1 TTLL1 TTYH2 TUB TUBB2A TUBB6 TUNAR TVP23A TXNDC12 U2AF1 UBAC1 UBB UBE2A UBE2D2 UBE2I UBE2Q1 UBL3 UBTF UCK1 UGT8 UHRF1 ULK2 UNC5C UNC5D UNC93B1 UNCX UPF1 UPP1 UQCC3 USP1 USP3 USP39 USP43 USP44 USP46 USP53 UTP18 VAMP1 VAMP2 VANGL2 VARS1 VASN VAX1 VCAM1 VCP VDAC1 VDAC2 VGF VGLL3 VOPP1 VPS37D VSTM2L VSTM4 VWA1 VWCE WBP4 WDR17 WDR75 WFDC2 WFS1 WIPF3 WLS WNK2 WNT5A WNT7A WNT7B WNT8B WSCD1 WWC1 WWC2 WWC3 XBP1 XDH XYLT1 YAP1 YARS1 YWHAZ ZBED8 ZBTB20 ZBTB25 ZBTB26 ZBTB40 ZBTB41 ZBTB47 ZBTB8A ZBTB8B ZC3H12B ZC3H4 ZC3HAV1 ZDHHC11B ZFAND5 ZFHX2 ZFHX3 ZFHX4 ZFP36L2 ZHX2 ZIC2 ZIC3 ZIC5 ZMAT4 ZMPSTE24 ZNF112 ZNF141 ZNF169 ZNF175 ZNF207 ZNF275 ZNF280C ZNF33B ZNF385B ZNF385D ZNF397 ZNF418 ZNF423 ZNF425 ZNF438 ZNF441 ZNF48 ZNF503 ZNF506 ZNF516 ZNF536 ZNF546 ZNF589 ZNF608 ZNF682 ZNF69 ZNF703 ZNF704 ZNF718 ZNF738 ZNF771 ZNF774 ZNF780B ZNF789 ZNF793 ZNF827 ZSCAN23 ZSWIM9
